Source: Rummagene, which extracts columns of genes from supplementary tables. Genes are given as human symbols even where the study used another organism, and not in the table's order.

Genes (6): APC, EGFR, ERBB2, FGFR3, FLT3, PTEN
Column: ijms-23-12896.nxml--PMI_Days
Caption: Finally, **Table 4**  Mutations that were not found only for specific PMIsADD (°C)GENESAPCEGFRERBB2FGFR3FLT3PTEN

Paper: PMC9655714
